Paper: PMC2817457
Source: Rummagene, which extracts columns of genes from supplementary tables. Genes are given as human symbols even where the study used another organism, and not in the table's order.

Column: gkp1028.nxml--Name
Caption: used as a control. Primers used for the other genes analyzed are listed in **Table 1**  Expression analysis in cells expressing mivaRNAsADCY9ARHGEF7MAP3K3DUSP3PPP1R3CPTP4A1TGFBR3LY6KCCND1BNIP3LBNIP3ETS1CDK8RBPSUHPHF20TH1LDAZAP2MDN1CUGBP1QKIPOLSEXO1UBE2NPHC2DOLPP1KIAA0528KIAA0182C16orf63C1orf43C9orf5IGFBP5RAD51AP1ARL5ACEP164IPO9CUL4AHNRPDLCHES1SETD1BPRDM2MAT2AEEF1A1CHD9SHPRHPGK1NFIAEIF2S1EIF2S3SFRS1
Genes (49): ADCY9, ARHGEF7, ARL5A, BNIP3, BNIP3L, C2CD5, CCND1, CDK8, CELF1, CEP164, CEP20, CHD9, CUL4A, DAZAP2, DOLPP1, DUSP3, EEF1A1, EIF2S1, EIF2S3, ETS1, EXO1, FOXN3, GSE1, HNRNPDL, IGFBP5, IPO9, LTAP1, LY6K, MAP3K3, MAT2A, MDN1, NELFCD, NFIA, PGK1, PHC2, PHF20, PPP1R3C, PRDM2, PTP4A1, QKI, RAD51AP1, RBPJ, SETD1B, SHPRH, SRSF1, TENT4A, TGFBR3, TMEM245, UBE2N

Column: gkp1028_nar-01007-a-2009-File014.xls-Hoja1-Gene
Caption: [Supplementary Data]
Genes (274): ABHD17C, ADCY9, ADGRE5, AGL, AIDA, ANKFY1, ANKH, ANP32A, AP3M1, ARB2A, ARF1, ARHGEF7, ARL5A, ARMC1, ARPC5L, ASB6, ASS1, ATM, ATP5MG, BAG5, BLTP3A, BNIP3, BNIP3L, BRD3, C2CD5, C5orf24, C6orf89, CAMK2N1, CAST, CCNB1, CCND1, CCNY, CDC42EP3, CDK8, CDON, CEBPG, CELF1, CELSR2, CEMIP2, CEP164, CEP20, CHD9, CIAO2B, CLN8, CNOT6, COX20, CPNE3, CREB3L2, CREBZF, CUL4A, CYCS, CYP26B1, DAZAP2, DBF4B, DCAF16, DDIT4, DDX21, DDX46, DEPDC1, DFFA, DHX15, DHX33, DIP2B, DMD, DNAJA3, DOLPP1, DUSP3, DYNLL1, EEF1A1, EEIG2, EFHC1, EIF2S1, EIF2S2, EIF2S3, EIF3B, ELK4, ELOC, ENTPD4, ERGIC2, ETFBKMT, ETS1, EXO1, FAAP20, FAM120A, FAN1, FGF7, FN3KRP, FOXK1, FOXN3, FRMD8, FSTL4, FUBP1, GABRE, GAK, GBE1, GDA, GID8, GLO1, GLUL, GPN1, GRPEL2, GSE1, GUF1, H2AZ2, HAUS6, HERC4, HIPK1, HNRNPDL, HNRNPLL, HP1BP3, HSPA4, IGFBP5, IGSF3, IKBKB, IL20RB, IPO9, JADE3, KCTD15, KCTD5, KDM2B, KIF3A, LANCL1, LARP4, LARP4B, LIMD1, LIMD2, LIPA, LOC124900467, LTAP1, LY6K, LYSET, MACROD1, MAGEA2B, MAGEA6, MAL2, MAP3K3, MARCHF6, MARF1, MAT2A, MCF2L, MDH2, MDN1, MED1, MEGF9, MIMS2, MMGT1, MPRIP, MRPS25, MRPS30, MSH5, MTFR2, MTMR10, MTO1, MTUS1, MYO10, MYORG, NAA40, NCBP3, NCOA6, NEDD4L, NELFCD, NFIA, NIBAN1, NMU, NPEPPS, NUS1, OGT, PAFAH1B1, PDE4D, PGK1, PHC2, PHF20, PITPNA, PLCXD3, PNISR, POGZ, POLR1D, PPARA, PPP1R12B, PPP1R3C, PPP6C, PRDM2, PRKX, PRP4K, PTCD3, PTGS1, PTMA, PTP4A1, PUDP, QKI, RAD1, RAD51AP1, RALGAPA2, RAP1A, RAPGEF1, RBM39, RBPJ, RFFL, RHOBTB3, RHOT2, RNF182, RPL15, RPL22, RPL37, RPRD1A, RTN4, SATB2, SBSPON, SDCBP, SETD1B, SFPQ, SGK1, SH3BP4, SHMT2, SHPRH, SLC25A27, SLC33A1, SLC35E1, SLC39A14, SLC6A6, SLC7A1, SLC7A5, SLTM, SMAD5, SMAGP, SMG1, SNAPC3, SOCS4, SOX12, SOX7, SRPK2, STAT5B, STEEP1, STX3, TBX3, TCF19, TDRD6, TENT4A, TGFBR3, TGM2, TIA1, TIMM10B, TJP1, TMEM167A, TMEM245, TMEM9, TP53INP2, TRAPPC2, TRIM46, TRNT1, TULP4, TXLNG, UBE2N, USP3, USP46, USP48, USP6, VAMP1, VMA21, VPS13D, VPS26A, VPS45, WDR36, WIPI2, YAP1, YTHDC2, ZBED3, ZC3H11A, ZCCHC24, ZNF385C, ZNF398, ZNF558, ZNF664, ZZEF1

Column: gkp1028_nar-01007-a-2009-File014.xls-Hoja1-Name
Caption: [Supplementary Data]
Genes (279): ABHD17C, ADCY9, AGL, AIDA, AMY2B, ANKFY1, ANKH, ANP32A, AP3M1, ARB2A, ARF1, ARHGEF7, ARL5A, ARMC1, ARPC5L, ASB6, ASS1, ATM, ATP5MG, BAG5, BLTP3A, BNIP3, BNIP3L, BRD3, C2CD5, C5orf24, C6orf89, CAMK2N1, CAST, CCNB1, CCND1, CCNY, CDC42EP3, CDK8, CDON, CEBPG, CELF1, CELSR2, CEMIP2, CEP164, CEP20, CHD9, CIAO2B, CLN8, CNOT6, COX20, CPNE3, CREB3L2, CREBZF, CUL4A, CYCS, CYP26B1, DAZAP2, DBF4B, DCAF16, DDIT4, DDX21, DDX46, DEPDC1, DFFA, DHX15, DHX33, DIP2B, DMD, DNAJA3, DOLPP1, DUSP3, DYNLL1, EEF1A1, EEIG2, EFHC1, EIF2S1, EIF2S2, EIF2S3, EIF3B, ELK4, ELOC, ENTPD4, ERGIC2, ETFBKMT, ETS1, EXO1, FAAP20, FAM120A, FAN1, FGF7, FN3KRP, FOXK1, FOXN3, FRMD8, FSTL4, FUBP1, GABRE, GAK, GBE1, GDA, GID8, GLO1, GLUL, GRPEL2, GSE1, GUF1, H2AZ2, HAUS6, HERC4, HIPK1, HNRNPDL, HNRNPLL, HP1BP3, HSPA4, IGFBP5, IGSF3, IKBKB, IL20RB, IPO9, JADE3, KCTD15, KCTD5, KDM2B, KIF3A, LANCL1, LARP4, LARP4B, LIMD1, LIMD2, LIPA, LTAP1, LY6K, LYSET, MACROD1, MAGEA2B, MAGEA6, MAL2, MAP3K3, MARCHF6, MARF1, MAT2A, MCF2L, MDH2, MDN1, MED1, MEGF9, MIMS2, MMGT1, MPRIP, MRPS25, MRPS30, MSH5, MTFR2, MTMR10, MTO1, MTUS1, MYO10, MYORG, NAA40, NCBP3, NCOA6, NEDD4L, NELFCD, NFIA, NIBAN1, NMU, NPEPPS, NUS1, OGT, PAFAH1B1, PDE4D, PGK1, PHC2, PHF20, PITPNA, PLCXD3, PNISR, POGZ, POLR1D, POLR2J3, PPARA, PPP1R12B, PPP1R3C, PPP6C, PRDM2, PRKX, PRP4K, PTCD3, PTGS1, PTMA, PTP4A1, PUDP, QKI, RAD1, RAD51AP1, RALGAPA2, RAP1A, RAPGEF1, RBM39, RBM8A, RBPJ, RFFL, RHOBTB3, RHOT2, RNF182, RPL15, RPL22, RPL37, RPRD1A, RTN4, SATB2, SBSPON, SDCBP, SETD1B, SFPQ, SGK1, SH3BP4, SHMT2, SHPRH, SLC25A27, SLC33A1, SLC35E1, SLC39A14, SLC6A6, SLC7A1, SLC7A5, SLTM, SMAD5, SMG1, SNAPC3, SOCS4, SOX12, SOX7, SRPK2, STAT5B, STEEP1, STX3, TBC1D3B, TBC1D3C, TBC1D3E, TBC1D3G, TBX3, TCF19, TDRD6, TENT4A, TGFBR3, TGM2, TIA1, TIMM10B, TJP1, TMEM167A, TMEM245, TMEM9, TP53INP2, TRAPPC2, TRIM46, TRNT1, TULP4, TXLNG, TXNIP, UBE2N, USP3, USP46, USP48, USP6, VAMP1, VMA21, VPS13D, VPS26A, VPS45, WDR36, WIPI2, YAP1, YTHDC2, ZBED3, ZC3H11A, ZCCHC24, ZNF385C, ZNF398, ZNF512, ZNF558, ZNF664, ZZEF1

Column: gkp1028_nar-01007-a-2009-File012.xls-Hoja1-Name
Caption: [Supplementary Data]
Genes (1041): ABHD2, ACAA2, ACAT1, ACSL3, ACTG1, ACTG2, ACTN4, ACTR1A, ADA, ADAMTS1, ADAMTS8, ADCY3, ADCY9, ADGRE2, ADGRG1, AGL, AGTRAP, AIDA, AKAP12, AKR1C2, AKR7A2, ALDH18A1, ALDH3A2, ALDH7A1, ALG13, ALG8, ALS2, AMIGO2, AMY1A, AMY2B, ANAPC4, ANAPC5, ANGPTL4, ANKFY1, ANKH, ANKHD1, ANKLE2, ANKRD10, ANKRD40, ANKRD44, ANKRD46, ANP32A, ANTXR2, ANXA2, ANXA4, AP1S2, AP3M1, APH1B, ARB2A, ARF1, ARF6, ARHGDIB, ARHGEF18, ARHGEF7, ARL4A, ARL5A, ARMC1, ARPC5L, ARPP19, ASB6, ASCC3, ASL, ASNS, ASS1, ATF5, ATM, ATP5MG, ATXN10, AUH, AVEN, AVPI1, AXL, B4GALT4, BABAM2, BAG5, BAK1, BAZ1A, BCAS4, BCAT2, BCKDK, BCL2L11, BCR, BDNF, BEX3, BID, BIK, BIRC3, BIRC7, BKGD, BMAL2, BMP1, BMP2, BNIP3, BNIP3L, BPNT2, BRD3, BTBD6, BTG3, BTN2A1, BTN3A1, BUB1, C17orf58, C1GALT1C1, C1QTNF1, C1R, C2CD5, C3orf52, C4BPB, C5orf15, C5orf24, C6orf89, CA12, CALM3, CAMK2D, CAMK2N1, CANT1, CAP1, CAPZB, CASD1, CASP7, CASP8AP2, CAST, CATSPER1, CBFB, CBR4, CBX5, CCDC14, CCL20, CCN1, CCNB1, CCNB1IP1, CCND1, CCNDBP1, CCNY, CD36, CD44, CD47, CD58, CD68, CDC16, CDC25A, CDC42EP3, CDCA7L, CDK11A, CDK19, CDK5RAP3, CDK8, CDKN1A, CDKN1C, CDON, CDV3, CEBPG, CELF1, CELSR2, CEMIP2, CENPL, CEP164, CEP20, CEP43, CEP57L1, CEPT1, CERS2, CERT1, CFLAR, CGGBP1, CHD9, CHEK2, CHMP4A, CHPT1, CHRAC1, CHST11, CIAO2B, CKLF, CLCN3, CLDN1, CLIC1, CLIC3, CLIP4, CLMB, CLN8, CNOT6, COCH, COG8, COL14A1, COL4A1, COL4A2, COL6A1, COMMD1, COMMD4, COMT, COPB2, COPRS, CORO1C, COX20, CPA4, CPNE3, CREB3, CREB3L2, CREB5, CREBZF, CRIP1, CRLF1, CRLS1, CSDE1, CSTF3, CTDSP2, CTNNA1, CTPS1, CTSS, CUL1, CUL4A, CUX1, CXCL8, CXXC5, CYCS, CYFIP2, CYP26B1, CYP2S1, DAPK3, DARS2, DAXX, DAZAP2, DBF4B, DBN1, DCAF16, DCAF8, DCBLD1, DCLK1, DCP2, DDAH1, DDAH2, DDIT4, DDR1, DDX21, DDX39A, DDX46, DDX5, DDX56, DEPDC1, DERL2, DHRS4, DHRS7, DHX15, DHX33, DIABLO, DIDO1, DIMT1, DIO2, DIP2B, DIPK1A, DKK3, DLGAP1, DLGAP4, DMD, DMKN, DNAJA3, DNTTIP1, DOLPP1, DPH3, DPY19L4, DPYSL3, DSC2, DSG2, DSTN, DTYMK, DUSP3, DUSP4, DYNC1I1, DYNC1LI1, DYNLL1, EBP, ECE1, EEA1, EEF1A1, EEIG2, EFHC1, EFHD2, EFNA4, EGLN1, EIF2S1, EIF2S2, EIF2S3, EIF3B, EIF4A3, EIF4E2, ELK4, ELMOD2, ELOB, ELP6, EME2, EMP3, ENO1, ENTPD4, EPAS1, EPDR1, EPHB4, ERAP1, ERLIN2, ETFB, ETS1, ETV1, EXO1, EXOC4, EXT1, EZR, FA2H, FAAP20, FAM120A, FAM3C, FAN1, FAR2, FAS, FBN1, FBXL17, FBXO32, FEM1B, FERMT1, FERMT2, FHL2, FKBP1A, FLII, FLNA, FLNB, FN3KRP, FNBP4, FNDC3B, FOSL2, FOXK1, FOXN3, FOXO1, FRMD8, FST, FSTL1, FSTL3, FSTL4, FUBP1, FUCA1, FXYD5, FYN, G0S2, GABPB2, GABRE, GADD45A, GAK, GALE, GALNT1, GALNT10, GALNT2, GAMT, GAR1, GAS2L3, GBA1, GBE1, GBP1, GBP3, GCAT, GDA, GDE1, GDF15, GEM, GFER, GGT1, GID8, GJA1, GLIPR1, GLMP, GLO1, GLUL, GM2A, GNPDA1, GOLGA1, GOLGA8A, GOLM1, GPATCH2L, GPC1, GPR161, GPR183, GPRC5C, GPX1, GPX4, GRAMD1A, GRAMD2B, GRB10, GRK6, GRN, GRPEL2, GSDME, GSE1, GSTK1, GSTO1, GTF3C4, GUF1, H2AJ, H2AZ2, H2BC12, H2BC12L, H3C4, HACD1, HACD3, HAUS6, HBEGF, HBP1, HDDC2, HDLBP, HELZ2, HENMT1, HERC4, HES4, HINT1, HIPK1, HIPK2, HMGA2, HMGCL, HMOX1, HNRNPA0, HNRNPA1, HNRNPDL, HNRNPLL, HP1BP3, HPCAL1, HR, HSD17B10, HSPA4, HYI, ICMT, ID3, IDS, IFI27, IFI27L2, IFI44L, IFNGR1, IFT56, IGF1R, IGF2BP2, IGFBP5, IGFBP6, IGSF3, IKBKB, IL11, IL1A, IL20RB, IL27RA, IL6, ILF3, ILK, INA, INSL4, INTS8, IP6K2, IPO9, IRS2, ISG15, ITGA5, ITGAE, ITPRID2, IVNS1ABP, JADE2, JADE3, JAG1, JAK1, JPT1, JUND, KAT8, KCNE3, KCNH2, KCNJ12, KCNK1, KCTD15, KCTD5, KIAA1143, KIF24, KIF2A, KIF3A, KIF5B, KLHL42, KPNA4, KRR1, KRT17, KRT7, KRT8, KRT80, LACTB, LAMB3, LAMC1, LANCL1, LARP4, LARP4B, LASP1, LGALSL, LGR5, LIMD1, LIPA, LONRF1, LONRF3, LOXL2, LPAR2, LPP, LRFN5, LRMDA, LRP10, LRP8, LRRC58, LRRC8C, LTAP1, LTBR, LUC7L2, LUC7L3, LY6K, LYPD6, LYRM7, LZIC, MACROD1, MAD1L1, MAFF, MAGEA3, MAGEA6, MAL2, MAML3, MAP1LC3B, MAP2K3, MAP3K13, MAP3K2, MAP3K3, MAP7, MAPK1IP1L, MAPK9, MARF1, MAT2A, MATR3, MCF2L, MCM5, MDFIC, MDH2, MDN1, ME2, MED1, MED13, MEGF9, MESD, MEST, MET, MFSD12, MGAT4B, MGST1, MIB2, MICA, MICB, MIMS2, MITF, MLH1, MMGT1, MOAP1, MOSMO, MPRIP, MR1, MRPL23, MRPL24, MRPL34, MRPL37, MRPL41, MRPS30, MRPS34, MRPS6, MSH5, MSRB3, MTCL2, MTFR2, MTHFD1L, MTHFD2L, MTO1, MTUS1, MTX1, MUC1, MVB12A, MYCBP, MYL6, MYL9, MYORG, NAA25, NAA40, NAB1, NAIP, NAXE, NBL1, NBN, NCBP3, NCF2, NCS1, NDFIP1, NDUFA3, NDUFB10, NDUFB2, NEDD4L, NEK7, NELFCD, NEU1, NFE2L1, NFIA, NFIB, NFKB2, NFKBIA, NIBAN1, NINJ1, NKIRAS2, NMRK1, NMU, NOL4L, NOL7, NOTCH2, NPAS2, NPC1, NPEPPS, NQO1, NR2C2, NRAS, NRP1, NRTN, NUDT16L1, NUP62, OCIAD2, OGT, OLFM1, OLIG2, OSBPL11, OXSR1, P3H2, P4HA3, PA2G4, PAFAH1B1, PALMD, PAM, PAPPA, PARD3, PARP14, PARVA, PATZ1, PCDH7, PCED1B, PCLAF, PCYT2, PDCD2L, PDCD6, PDCL, PDE4D, PDLIM1, PDLIM3, PDLIM7, PDPN, PDXK, PFKP, PGK1, PGLS, PGM1, PGM2L1, PHC2, PHF19, PHF20, PHLDA1, PHLDA3, PHPT1, PIGB, PIGL, PIP4K2B, PIP5K1A, PITPNA, PLA2G12A, PLAU, PLCXD3, PLEK2, PLEKHA1, PLEKHG2, PLEKHJ1, PLPP1, PLRG1, PMEPA1, PMP22, PNISR, POGLUT3, POGZ, POLDIP2, POLR2I, POLR2J2, PON2, POPDC1, PPARA, PPDPF, PPIC, PPID, PPIF, PPP1R12B, PPP1R3C, PPP2R1B, PPP3CA, PPP4R2, PRDM2, PRELID1, PRKAA1, PRKCA, PRKDC, PRKX, PRP4K, PRPF4, PRPF6, PRRT1, PRSS23, PSAT1, PSCA, PSENEN, PSMB6, PSMB9, PSMD12, PSME2, PTCD3, PTGER4, PTGES, PTGS1, PTGS2, PTHLH, PTP4A1, PTPN11, PUDP, PUF60, PURB, PUSL1, QKI, RAB13, RAB26, RAD1, RAD50, RAD51AP1, RALA, RAPGEF1, RASA1, RASD1, RBM39, RBM4B, RBM8A, RBMS1, RBPJ, RBPMS, REEP5, RELB, RELT, REXO2, RFTN1, RHEB, RHOBTB3, RHOT2, RHOV, RIGI, RMND5A, RNF126, RNF182, RNF34, RPL15, RPL22, RPL23, RPL23A, RPL37, RPL5, RPL7L1, RPP21, RPRD1A, RPS28, RRAD, RRAS2, RRP36, RSPO3, RUFY1, RXRA, S100A11, S100A13, S100A2, S100A3, SACK1B, SAMD4B, SAP130, SATB2, SCCPDH, SCML1, SCN1B, SCPEP1, SDC1, SDCBP, SEC16A, SEH1L, SELENOM, SELENOW, SEMA3A, SEMA3C, SEMA6A, SENP2, SERF1B, SERPINE1, SERPINE2, SETD1B, SETX, SF3A2, SFPQ, SFXN1, SGK1, SGSH, SH2D2A, SH3BP4, SH3KBP1, SH3RF2, SHMT2, SHPRH, SIGMAR1, SIK2, SIPA1L1, SIPA1L2, SLC13A4, SLC15A2, SLC16A4, SLC17A5, SLC22A4, SLC25A13, SLC25A29, SLC25A37, SLC25A5, SLC25A51, SLC2A1, SLC2A14, SLC2A3, SLC30A1, SLC30A7, SLC33A1, SLC35B2, SLC35E1, SLC35F2, SLC35G2, SLC37A4, SLC39A14, SLC3A2, SLC49A4, SLC6A6, SLC7A1, SLC7A5, SLC7A6, SLCO2A1, SLTM, SLX1B, SMAD5, SMARCAL1, SMC6, SMG1, SMUG1, SMURF1, SNAPC3, SNRPN, SNX17, SOCS4, SOD2, SORBS2, SOX12, SOX7, SPAG9, SPATS2L, SPECC1, SPIN3, SPIRE2, SPOCD1, SPTBN1, SRM, SRP9, SRPK2, SRR, SRSF1, SRSF11, SRSF5, SSH1, ST3GAL5, STAT1, STAT5B, STC1, STEEP1, STK38L, STMN3, STOM, STRADB, STX3, STX4, STYXL1, SUPT3H, SURF1, SUV39H1, SYNCRIP, SYNE1, SYNGR2, SZRD1, TAF10, TAF11, TAF7, TAF9B, TANK, TAX1BP3, TBC1D3, TBC1D4, TBL1XR1, TBPL1, TBX3, TCERG1, TCF19, TCP11L1, TDRD6, TECR, TENT4A, TFB1M, TFPI2, TGFB1, TGFB1I1, TGFB2, TGFBR3, TGM2, THEMIS2, THSD4, TIA1, TIMM10B, TIMM8A, TIMP3, TIMP4, TJP1, TLCD1, TLCD3A, TMBIM1, TMED5, TMEM109, TMEM150A, TMEM161A, TMEM167A, TMEM234, TMEM237, TMEM245, TMEM50A, TMEM87A, TMEM9, TMEM92, TMT1A, TNFAIP3, TNFRSF10B, TNFRSF12A, TNFRSF21, TNFSF9, TNIP1, TNIP2, TNPO2, TOMM40, TP53INP2, TPM1, TPST1, TRAPPC2, TRIM29, TRIM38, TRIM41, TRIM52, TRIT1, TRNT1, TRPS1, TSPAN2, TSPAN3, TSPAN8, TTC3, TTLL5, TUBB2A, TUBB3, TUBB6, TUBG1, TULP4, TUT1, TXLNG, TXNDC12, TXNIP, TYMS, UACA, UBAP1, UBAP2L, UBE2K, UBE2L3, UBE2N, UBR5, UBR7, ULBP2, UQCC2, UROS, USP21, USP3, USP43, USP46, USP47, USP48, USP6, VAMP1, VAMP4, VASN, VAT1, VCL, VEGFC, VPS13D, VPS26A, VPS45, WDR33, WDR36, WEE1, WIPI2, WLS, WWC3, XRCC6, YAP1, YTHDC2, ZBED1, ZBTB2, ZC3H11A, ZCCHC24, ZCCHC9, ZDHHC11, ZDHHC12, ZDHHC18, ZDHHC21, ZFP36, ZFYVE21, ZMYM6, ZNF185, ZNF207, ZNF236, ZNF398, ZNF507, ZNF512, ZNF518A, ZNF519, ZNF558, ZNF566, ZNF574, ZNF581, ZNF644, ZNF664, ZNHIT6, ZNRF1, ZNRF3, ZUP1, ZZEF1
